Paper: PMC13571748
Source: Rummagene, which extracts columns of genes from supplementary tables. Genes are given as human symbols even where the study used another organism, and not in the table's order.

Column: mmc1.docx-0-Protein_symbol
Genes (30): ACTB ACTC1 AKR1B1 ANXA3 CAV1 CLTC CNN1 CNN3 COX5B CRIP2 DES EHD2 ELAC2 FBLN5 FLNC H1-0 H2AZ1 MYADM MYH10 MYH11 MYL9 NQO1 PARVA PDLIM7 SLC25A3 TAGLN TAGLN2 TGFB1I1 VWF WDR1

Column: mmc1.docx-1-Protein_symbol
Genes (26): BASP1 C3 C4A CALM1 CALML3 CST3 FABP5 HINT1 INSRR KRT80 MGP MIF NID2 PRDX2 PSAP PSMA4 PSMB2 PTMS RCN2 RNF8 S100A11 S100G SFTPA1 SPTBN2 TMSB4X UBE2V2
